Source: Rummagene, which extracts columns of genes from supplementary tables. Genes are given as human symbols even where the study used another organism, and not in the table's order.

Genes (5): NDUFA2, RYR1, GALT, MTO1, PNKD
Column: main.nxml--Gene
Caption: three variants mapping in the galactose-1 phosphate uridylyltransferase (GALT) gene consistent with Duarte Galactosemia (**Table 2**)  Results of Whole Exome Sequencing using proband's fibroblastsGALTRYR1PNKDMTO1NDUFA2

Paper: PMC7262444
